Source: Rummagene, which extracts columns of genes from supplementary tables. Genes are given as human symbols even where the study used another organism, and not in the table's order.

Genes (151): SERPINB3, IFNA8, SLC66A2, LMAN1, GOLGA8A, PTGR3, IRF2, MBD1, SERPINB7, PARD6G, STARD6, TMX3, SERPINB8, ZNF516, CBLN2, IFNE, GALR1, CCBE1, ALPK2, SMIM21, ERCC8, CDH20, IFNA17, ME2, CXXC1, PMAIP1, NDUFAF2, BOD1L2, CYB5A, SEMA6A, ADK, SMIM15, RELCH, DIPK1C, IFNA13, TXNL1, MEX3C, GLRA3, NFATC1, HMSD, WDR7, C18orf54, ZFP42, GALNT7, TRIML2, CFAP53, ATP9B, KLHL9, IFNA14, GALNTL6, ACAA2, PRKN, SERPINB2, POLI, TCF4, IFNA4, ELAC1, HSBP1L1, VCL, ZCCHC2, NEIL3, ZSWIM6, PDE4D, DOK6, MBP, IFNA2, CD226, HAND2, ADNP2, SERPINB13, RTTN, TRIML1, MYO5B, FHIT, MACROD2, SEC11C, TXNL4A, DSEL, TNFRSF11A, ST8SIA3, RGR, ELOVL7, GRP, SCRG1, CDH19, RNF152, CDKN2A, ATP8B1, SERPINB5, RBFA, CCSER1, SMAD4, MBD2, CDH7, SOCS6, RAX, IFNA21, NEDD4L, CNDP2, KCNG2, IFNA7, KDSR, DCC, SERPINB10, SKA1, CCDC68, FBXO15, DYNAP, IFNA5, MRO, WWOX, CTDP1, NARS1, TSHZ1, ZNF236, CNDP1, CDKN2B, ADAM29, CPLX4, FECH, GPC6, IFNA16, PIGN, IFNW1, MAPK4, MALT1, PTPRD, MC4R, IFNA6, NETO1, C18orf63, MTAP, HMGB2, IFNA1, IFNB1, SERPINB12, SERPINB4, RAB27B, BCL2, AGA, TIMM21, AP3M1, ZNF532, CCDC102B, IFNA10, VPS4B, SAP30, ONECUT2, ZNF407, PHLPP1, CELF4
Column: ncomms4830-s13.xls-S12-Copy_number_losses-Supplementary_Data_12_Recurrent_copy_number_losses_derived_using_the_GISTIC_algorithm
Caption: Supplementary Data 12Recurrent copy number losses derived using the GISTIC algorithm

Genes (210): RSPH9, WASHC5, GTPBP2, MRPL14, CLTC, NSMCE2, TOMM6, RPS6KB1, UBAC2, ADGRF5, NPC1, NFKBIE, P3H4, TUBD1, FAM86B1, POLH, CRIP3, GAST, PTK7, TATDN1, PGC, RP1L1, RNFT1, KLC4, MYC, RIOK3, SLC22A7, GPR183, ZNF713, CAPN11, RUNX2, NT5C3B, ATE1, ABCC10, EIF1, MAD2L1BP, CCND3, BICRAL, SLC35D4, MED20, TM9SF2, PRSS55, TTBK1, GUCA1B, URI1, C6orf132, FGFR2, PLEKHF1, KLHL11, RAD54B, KLF5, POLR1C, MTSS1, GPR18, FRS3, TTPAL, UBR2, FCGR3B, LRR1, PKIG, C8orf74, ZFPM2, NIPSNAP2, ZNF318, SPATS1, HSP90AB1, AARS2, FAM167A, C19orf12, KRT16, RIMS2, NDUFB9, PRPH2, VIRMA, KRT27, DEFB130A, VEGFA, CA4, RPL7L1, TMEM26, CCNE1, BLK, KLHDC1, POLE2, BCAS3, PPP2R5D, NEMF, KLHDC3, KRT25, BYSL, CUL7, POU5F1B, SMARCE1, HAP1, STK3, UQCRFS1, OXR1, LANCL2, ZNF706, OSR2, DCAF13, VOPP1, SQLE, SLC35B2, PEX39, KRT9, ANKRD29, RNF139, SOX7, PINX1, GUCA1A, FDFT1, HEATR6, NEIL2, SRF, KRT24, LAMA3, MEA1, XKR6, MDFI, VSTM2A, TMEM151B, DHX40, COL4A1, PEX6, JUP, FKBP10, MIB1, VMP1, EGFR, SEC61G, PTCRA, DRC5, ARF6, SLC29A1, TRIB1, DEFB135, TAF8, RBBP8, ZNF572, ZNF705D, YWHAZ, DEFB136, USP49, CUL9, DNPH1, KRT222, PSPH, IRS2, TSHZ3, KRT26, VSTM2B, KRT28, TRERF1, TMEM65, MGAT2, CNPY3, MRPL2, DNAAF2, XPO5, SUPT3H, RMC1, CTSB, KLHDC2, KLHL10, MTMR9, TJAP1, YIPF3, VPS13B, MRPS10, LRRC73, CDC5L, GNMT, SERINC3, TMEM63B, RRP36, FCGR3A, FCGR2B, RPL36AL, IKZF3, USP17L2, ABHD3, CHCT1, DEFB134, TTC39C, ACLY, ESCO1, GATA6, POP4, USP32, PRICKLE4, FOXP4, ZPBP2, KRT14, GATA4, CTAGE1, TFEB, MRPS17, POGZ, MRPS18A, SLC35G5, SNRPD1, KRT17, ZNF536, CABCOCO1, DLK2, CABLES1, TYW2, PTRH2, TBCC
Column: ncomms4830-s12.xls-S11-Copy_number_gains-Supplementary_Data_11_Recurrent_copy_number_gains_derived_using_the_GISTIC_algorithm
Caption: Supplementary Data 11Recurrent copy number gains derived using the GISTIC algorithm

Genes (368): SCNN1B, AJUBA, ERBB4, ACSM6, CARNS1, KIF18A, PGA3, SLC7A3, CLIC6, CDX1, ESM1, LIPK, RDH12, ASB11, HPCAL4, CA2, PTPRN2, KLK11, POPDC3, KRT17, SLC5A5, SOSTDC1, XYLT2, ASPN, C14orf180, SOX21, NR6A1, PACRG, SCARA5, PAIP2B, ERO1B, TMEM151A, SSTR1, PEBP4, JCHAIN, NKX6-2, FAM135B, PLIN1, DMRTA1, ACADL, SIGLEC11, SPP1, GPRC5C, KCNJ16, APOC2, GHRL, FER1L6, CT83, TOP2A, S100A10, FBXL13, FOXS1, TMEM8B, SERPINB5, GKN1, MYRIP, DEPDC1B, HOXC11, CLEC5A, MUC17, PI3, CLDN4, P2RY6, STK32B, DUOX1, ADGRG2, KRT80, SMIM11, C22orf23, CDH3, SLC2A12, FOLR1, KIF2C, RAD51AP1, DCAF12L1, FCGR3A, REP15, MSR1, ATP13A5, KCNMB2, PGA5, HOXB13, FAM180B, HOXC9, FNDC1, CLEC3B, SNX10, ATP4A, CHRNA5, PSCA, LY6E, SLC1A2, KIF23, CACNA2D2, VSIG1, AFF3, CPS1, CCNB1, CST1, LIF, ABCA13, SH3TC2, SLC26A7, PWWP3B, SPINK2, ESRRG, CYFIP2, ECHDC3, GUCA1C, MYO7B, HMMR, DPT, PLA2G7, ASPM, EPHB2, CHGA, HOMER2, APOBEC2, TRIM15, SUSD4, THBS2, HOXC10, MOGAT3, PGC, CKS2, CKM, CKMT2, TTYH3, PLIN5, TEAD4, CDCA5, RAB26, ADAMTS13, WNT2, CENPW, CDX2, ADAMTS12, FSIP2, TRARG1, ONECUT2, MAD2L1, SST, CLDN3, TFF2, GPX3, B3GNT6, TNS4, BMP1, SCGB2A1, PRAP1, KRT24, P2RX2, AMTN, ACACB, SCNN1G, RBPJL, ZNF385B, DUSP19, TPX2, CADM2, LGALS9B, CST2, ANGPTL3, BHMT, CCBE1, CLCNKA, CCDC110, TREM2, ETNPPL, PXMP2, FBP2, PDILT, HTR1E, DSG3, FAP, LIPF, TRIM50, CCN4, CHIA, TIMP1, MUCL3, COL10A1, GNMT, GRIN2D, LEPR, ADAMTS2, APOC1, SFRP4, ADIPOQ, TFF1, FRMD1, FGG, NRG4, SLC26A9, UBE2QL1, AQP4, MAP7D2, ETV4, HPN, CYP4X1, COL11A1, SLC28A3, GPR155, MUC5AC, CAMK2N1, TMEM26, FGA, PTGER3, NDC80, ENPP5, CNTN3, CA9, B3GAT1, GHR, SLC25A4, PLCXD3, RIMS3, INHBA, TRIP13, SH3GL2, DNER, CEMIP, MICALL1, NDST3, STIL, IRX3, PPP2R3A, HKDC1, ANXA13, PLEKHS1, DGKD, APLP1, ECT2, MEST, CCKAR, ANLN, FAM177B, HES2, FAM3B, ADHFE1, KCNJ15, OLFML2B, RPRM, LIPG, MMP11, GKN2, GSTA3, PRR11, WIF1, HOXC8, LIFR, CXCL17, ARHGEF37, VSTM2A, BUB1, SLC7A8, P4HA3, COMP, B4GALNT2, PGA4, PSAPL1, CLDN1, GRIA4, HRH2, CTHRC1, GNG7, HOXB9, IGFALS, ZNF695, CLDN2, IGF2BP3, STEAP1, WDR62, STRA6, GINS1, GPER1, KLF15, CCKBR, PHYHD1, LINGO2, FAM174B, GCNT4, THY1, KCNE2, HOXA11, SLC7A7, SCUBE2, COL2A1, SDS, CENPE, CKB, C16orf89, FNDC5, CKAP2L, TMED6, DMBT1, ARHGAP39, BEX5, PDIA2, GPT2, NCAM1, PPP4R4, LRP8, RPS6KA6, PI16, ANO7, LILRB4, KIF14, SLC60A1, KCTD8, LDHD, BGN, HOXA13, TNFRSF12A, SULF1, ALKAL2, PKIB, LIPJ, CST4, DEPDC1, FLVCR2, KIF4A, CLRN3, ATP4B, PKDCC, UGT2B15, CPA2, NCR3LG1, ESRRB, TM4SF20, CBX2, CENPF, TMEM220, MYOC, ARHGDIG, ORM2, EEF1A2, CA4, TMT1A, ABCC8, RANBP3L, PM20D1, RARRES1, MAMDC2, CLDN7, HOXA10, SULT2A1, UBE2T, ENAM, CDH17, CEACAM6, CDKN3, CHI3L1, EFNA2, ADH7, CWH43, PNPLA7, MDFI, SLC9A4, SLC14A1, CAPN9, CDCA2, MAL, MTFR2, LGALS9C, BIRC5, KIF20A, GLUL
Column: ncomms4830-s15.xls-S14-Diff_expression-Supplementary_Data_14_Differentially_expressed_genes_between_gastric_normal_and_tumor_samples
Caption: Supplementary Data 14Differentially expressed genes between gastric normal and tumor samples

Genes (38): ACVR2A, MTFR1, ZKSCAN7, ADGRL4, KRAS, ARID1A, SMAD4, TP53, CCDC73, ZNF117, NCAM2, GPC6, MAP2, CTNNB1, CHRM3, APC, LDOC1, PCDH9, FRG1, ZNF83, CDH2, ZBTB1, FAT4, GPR85, CDH1, SHROOM3, CMYA5, GPR39, TLR4, PTEN, ERBB2, CACNA1E, PIK3CA, RNF145, TRAPPC2L, TSC22D3, SLAMF9, PKHD1L1
Column: ncomms4830-s9.xls-S8-Mutation_signifcance-Supplementary_Data_8_Mutation_significance_based_on_combined_exome_data_from_this_study_and_two_previous_studies; ncomms4830-s9.xls-S8-Mutation_signifcance-Unnamed_11
Caption: Supplementary Data 8Mutation significance based on combined exome data from this study and two previous studies

Genes (167): PFKFB2, PTK2, DDC, NME7, UGP2, CHURC1, PARP2, ISLR, TNPO2, RAC1, SIKE1, NUDT9, PTP4A2, CD44, NDE1, ATP5MK, SEC31A, GSN, RPS20, NECTIN3, PSMC3IP, GGCX, C1orf122, ENOSF1, RPL34, GCOM1, DIXDC1, MKI67, KCNMA1, TBC1D14, MMP1, LDHA, SELENOF, CDKN2C, CFLAR, RPS29, SINHCAF, TBC1D15, NONO, ENDOV, TTC3, UBA1, PHF19, ITGB3BP, DNM1L, ATF5, VLDLR, MOB4, HOPX, RNF128, HS2ST1, MAP3K20, SERPINH1, TBC1D1, NDUFA2, EIF4H, BTBD3, LAS1L, CENPN, TMPRSS2, MKNK2, CD164, PHLDB2, LIMK2, ZNF493, UBE2D3, FBP1, PDLIM7, SEPTIN8, DST, MXRA7, BLOC1S1, NCOA4, FYRD1, RPL17, TPM4, MITF, RPS27A, MYL9, PRDX5, OSBPL1A, SPTAN1, CD47, TJP1, VCL, RPL15, BBIP1, CCND3, GCNT2, ADNP, FAM13A, MCM7, SLC25A25, SEPTIN9, ICAM2, MORF4L2, ATP5PF, ARHGEF3, CHCHD7, COL12A1, ITGB4, PPIE, OBSCN, TMX2, ISOC2, CAB39L, CXCL12, LIMS1, RPL32, TMEM138, DUT, HNRNPF, NASP, GOSR1, MRE11, HTATIP2, INF2, HNMT, AK9, GALE, CHN1, SDHC, TPM2, ABHD14B, RPL31, RPS14, ARHGAP24, NQO1, SLC4A2, URI1, ACTN1, PCNA, GLUL, FANCA, DLG3, DNMT3A, JMJD6, FNDC3A, ZC3HAV1, RTN4, WBP1L, SSR4, RPS24, PLEKHA5, RAD54B, EMC10, MSR1, NSD2, NOP56, RPL6, PLEC, PPCS, COX16, CXADR, HDLBP, PSMB5, FGFR1OP2, TNPO1, MYO19, FLNA, MICA, KALRN, FBLN2, ATP2B4, ZNF529, KRAS, RPL8
Column: ncomms4830-s17.xls-S16_-Differential_isoform_usage-Unnamed_2
Caption: Supplementary Data 16Differential isoform usage in gastric cancer

Genes (1402): GJA8, TREH, SCIN, LACC1, CFAP47, LYAR, CPEB4, SLC2A9, OR6K3, ATG2B, MRGPRX4, RAB3GAP2, ERMP1, TAF7L, DKK2, LTB4R, OSGIN2, CACNA1S, ROBO2, INTS13, EEF1D, VSTM4, PPAN-P2RY11, NEK9, GIN1, ST18, WDR47, TBCK, EIF2B2, CNTN5, HOXD10, SNX19, LUZP2, PPP1R12A, AGAP1, CHTOP, SLC5A3, FAM186A, SLC8A2, SMPD3, LRRCC1, GUF1, TDRD1, GREB1L, KIRREL2, SUOX, DEFB135, GRIK5, MACO1, DIAPH2, RFX5, MLYCD, CCDC28A, SLCO5A1, DMRT1, CLCN3, STAC3, ZDHHC14, TAS2R1, ARHGAP22, IL2RG, PRKDC, SPAG17, TCF12, ST7, PCK1, OR4B1, USP54, AFF4, GALNT11, NFAT5, ZNF514, NFATC2IP, ZNF800, PRPF38B, PCLO, FER1L6, EPYC, MARVELD2, CFAP410, CTNND2, ARID4A, SPECC1, PPP1R13B, CNTNAP5, PLAG1, ADAM7, MGAT4C, ANKRD36, ACSM1, CBR3, BOD1L1, CSF1R, GEN1, RGS7, OR6C75, HDGF, RCOR3, ARSJ, ABCF1, TRIM51, OR1L3, CDC25C, TDP1, SASS6, FBXO34, ZRANB1, CC2D1B, INPP5F, NWD2, KLRC4-KLRK1, WDFY3, SRPK1, KRTAP4-3, CRYGA, ARL14EP, ZNF563, PLEC, CD93, FZD3, RNF111, TMPRSS13, MCEE, CLEC16A, RBM6, DDX47, CANX, MAP3K1, LRRC36, KRT6B, NIPA2, SACK1B, VANGL1, DDB1, COL9A2, CLPTM1L, LCMT2, TSC22D1, STK33, USP42, PPP1R16B, EAPP, KCNK6, ASH1L, PXDN, ZNF142, SPG7, CPS1, SLC5A10, SCN11A, IFT122, ENPP7, PHF20L1, FNBP1, C9orf72, OTX2, QKI, TUB, MACC1, MKI67, ADAMTSL3, MXD1, DHX36, ATP8B1, HUWE1, KNL1, ZNF557, ZBTB41, PCOLCE, TTC28, SLCO2A1, ATF6, SLC71A1, ZNF98, SPZ1, OR5P3, DDX42, DDX20, CASD1, DDX5, CASC3, ARAF, KIF13A, UNK, HDAC2, SCN7A, COPG2, MSANTD3, ZNF106, CASP2, MSH6, PFKL, ITGAV, TBL1Y, MROH2B, OSGIN1, SLC20A1, FLNA, SEMA3E, SGPP1, TRAM1L1, SLC46A3, KHDRBS2, ZNF561, CCNG2, ARHGEF11, SRBD1, MMP12, SFSWAP, MUC16, LTN1, IGSF1, RB1, CTSZ, SLU7, MDN1, USP24, CLMN, NAA25, PPM1D, LDHC, B3GNT2, ADGRF5, UBN1, PLEKHA6, ADGRD2, AIP, PATL1, PTCH1, ABCA9, NEK1, COL11A1, SP8, LARP7, FMR1, RBM44, HMCN1, CKAP5, TG, NLRC3, HDAC4, PIGR, BTBD7, CCDC73, CIMAP2, FASTKD5, NPR1, ADAM33, FARSA, DST, TUT4, SUMO2, DCAF12, DDX60L, ADAMTS12, ADCY3, MTMR9, ANXA13, UGT1A4, MTCL2, ABCB9, CBLL1, AP1S1, GPR179, CCSER2, NUP88, ZNF552, MTOR, TM7SF3, SHROOM3, DIDO1, CACNG5, KPNA7, USP37, KL, MYO3B, OR51E2, AHCTF1, RBM43, TGM6, MED25, GLT1D1, RGS21, PPP2R5D, CDK12, DNAH10, SETX, PAXIP1, CEP162, DNAJB7, TBL1XR1, CCDC7, FNDC7, CASP5, RDX, ANKRD26, ODR4, ZC3H6, EPG5, ULK2, NRK, TMEM63A, CCDC92, FBXO24, CNKSR1, CPA6, CBFA2T2, CEP290, DNAI4, ATXN1, MYOCD, MAP3K4, INPP1, RANBP2, TAF11, BORCS7, NLRP12, NF1, ALG8, FRMD4A, BCDIN3D, ZNF30, HECTD4, ANGPTL6, TP53, MED15, ZFHX3, ZNF484, SYT17, SLC44A4, VPS54, CHRM3, ZCCHC14, RPGRIP1, PRKACB, SCAP, TAS2R7, TRIM43, PKD2L2, AVPR2, MSH3, RGS22, VILL, PKN2, IL17RB, DOC2A, PCDH9, HAUS6, SPNS1, TMEM200C, LRRC23, ABCB6, PLOD3, CHD4, AGL, CDK5RAP1, TMC3, NEDD8-MDP1, SPRYD4, PCDHA13, RAB11FIP4, LRP4, ITGB4, C6orf62, OR2T6, EEF2K, PDGFRB, OVOL2, ZNF181, STAG1, CAMSAP2, DNAH14, COL4A3, EIF5B, GPC4, HSP90AA1, TBX4, ST3GAL5, TAAR6, DLEC1, TBC1D31, POTEF, IRX3, AGO1, UTP20, XK, ACAT1, WDR64, PIK3R1, DOCK10, DDR1, COL4A2, TPSD1, CNOT9, ZNF443, PGC, UPP2, OR51B6, DSTYK, ARHGEF10, UBE2Q1, IWS1, KRTAP25-1, UGCG, SPTA1, KANSL1L, PHC2, YTHDC2, SNX14, TCF7, CASP8, OR1N1, RECQL5, GPATCH8, SOS2, ZNF506, ALPK2, LPIN3, SEL1L3, CNTNAP2, ADAM23, PHLPP2, SLC30A9, CHD6, DOCK8, ZMIZ1, BRAP, SEPHS2, MRI1, FOSL2, BNIP5, ACVR1B, SLC6A1, BANK1, AKAP7, THBS3, C6orf89, ATP6V1B1, IL31RA, TTC39C, LRTM3, CASR, COL8A1, HIVEP3, TFAP2B, EXOC2, NOSTRIN, ATP9A, MXRA7, PDIA5, ABCC2, STAMBPL1, NOX5, ANAPC5, HOXD8, SLC17A4, POLG, LMBRD2, LRR1, DNAJC25, HDAC7, NOC3L, STAT1, SLAMF9, CUBN, PQBP1, KIF1B, MCTP2, NRSN1, CEP350, ADAM30, ACOT4, KCNIP2, PPP1R14C, ZNF814, MCM3AP, PHF23, RINT1, GRK7, AHNAK2, RSRC1, GALK2, KMT2E, PREX2, ZC3H13, TRAPPC2L, SLC38A9, CFAP299, RNMT, ECE2, CYTH3, HUS1, SUCLA2, SLC6A4, ZNF718, RERE, EP300, CCDC62, SRCAP, MINAR1, NRIP1, SLF1, FBXO3, JADE2, ZNF318, TLL2, NSD2, OR6P1, GLDN, CXADR, TEAD2, RABGGTA, DHRS9, COL3A1, CUL2, COPS3, PUM3, PALB2, ANKRD60, SREK1IP1, TEX15, CORO6, SLCO1B3, HFM1, UTP25, POLR3B, ASB11, GLA, ZNF610, COL7A1, RNF182, CAMK2D, CHD3, OR52B4, HIF1A, TFE3, CEP57, ATXN7, DYRK3, SMARCAD1, IZUMO1R, SHANK2, ADAMTS8, MRGPRX3, NECTIN3, POLR1E, RPE65, CNTN6, ZC3HAV1, NFRKB, NOL6, DIPK1C, SBNO1, RASIP1, EPHA5, HACD4, PDE11A, TMC4, ERVMER34-1, CEP128, CCDC6, ABLIM2, IPO11, CALCOCO2, MYCBP2, MEGF8, ADGRB3, GRIN2A, TPM4, SLC27A3, A4GNT, FZD6, ZNF564, CDKL2, ADGRV1, R3HDM2, DNAJB14, NRXN1, MYBPC2, DDX21, SMC2, TDRD12, MAPRE3, ZFHX4, CSF3R, EIF2AK1, ZNF609, CLEC1A, MTX2, MAP3K20, OR10G3, TPTE, ZNF529, BDP1, AADACL3, HERC6, FGD3, NBEA, WDR72, WDR1, CCR3, PALS1, LBR, C1orf116, EXOSC10, USF3, CD244, AP2A2, HLA-G, DCLK1, EML5, GCNT4, PPP1R10, OR2W3, CCNB1, ZFP3, TMEM41B, CALB1, TBR1, CPA2, DMTN, MZB1, SYNJ2, LAMA1, RUNX2, CCDC181, SULF1, COL2A1, EFHB, ALDH1L1, PSMC4, HNF1B, FAM135A, ATP13A3, DPP4, OR51E1, ARFGAP2, HK3, LRP1, FAR2, MPHOSPH10, SRPK2, HERC2, MICU2, RARS1, IFNGR2, PADI4, USH2A, POLN, SETD1B, FXR1, CA4, ASAP2, ANK1, PACS2, NFE2L1, C5orf22, SPEG, SLC4A3, MLLT6, CASP4, EMCN, RNF213, LATS1, MYO16, RGS2, ALG5, PKNOX2, SLC2A2, LARP4B, ZBTB10, H3C1, CRISP1, DYNC1H1, PPIB, INTS6L, IBTK, CAPZA2, ELAC1, SETDB2, RNASE9, DLGAP3, KLRC2, MAGEB10, GSE1, GOLGA4, PDS5B, NDC1, NR2C1, STAB2, MATN3, TOP2A, TMEM217, SEC24C, EXOSC9, DOP1A, CMYA5, AQP12B, OPRK1, RFX7, IGF2R, SLC9B2, LRRC3B, GMIP, N4BP2, CLEC12A, ICOSLG, GOLGA2, DCLK3, PGLYRP2, GRIN1, DNAAF6, PGAM2, NRP2, EML6, IMPDH1, LIM2, XPO6, ASPN, NEMP1, CRAMP1, DSE, ZSCAN29, SNRNP48, PLD1, CSTF3, DLD, SLC9C1, GAS6, CYP20A1, MAP1B, CAPN2, LRCH4, CATSPER4, SHMT2, MYO19, SYNE1, KPNA1, POLA2, ASCC3, ELOVL4, SLC26A9, PCMT1, DCDC2, DMRTB1, DLAT, FETUB, SYT16, PRDM13, RTTN, C17orf75, EIF3J, ROS1, CHAMP1, ALDH3A2, TCOF1, HRH4, MRPS31, RCBTB2, SYCP1, LPL, RYR1, ATAD2, SACM1L, BEND3, MAST4, SUSD2, PPT1, TMEM260, COL9A1, EFHC2, CPLX1, APRT, ZNF90, FLT4, KIAA1191, RGS20, VEGFB, INSM2, ZFP30, OR10Z1, DNAH3, PAN2, GSTP1, PPM1M, CAPN13, PARP14, PCF11, DRD3, MUCL3, UBXN7, EIF2B5, DQX1, B2M, HEY1, SLC16A10, FGGY, COL4A6, ZGRF1, NTAN1, TM6SF1, ASCC2, INTS1, STMN4, BZW1, COL5A2, KCNMA1, PIK3CA, CEP192, ZZEF1, BCL9, SYT4, LIMCH1, RTN3, SLC25A24, PRCC, CSMD2, TMEM161B, MRGPRF, EXOC4, SYNPO2L, MRTFB, NOD1, WDR49, ALCAM, CEMIP, KDM2B, DAB2IP, GTF2E1, MAGEL2, CFAP210, SETD2, RNF123, NDUFA10, RBBP8, ADGRL2, BIRC6, CXorf65, IFRD1, CPB2, PTOV1, CR2, LIN9, MYH11, ABCG2, ATP8B4, SIM1, FAM117B, TNS4, SWAP70, USP40, MTCL3, RNPC3, MMP20, NAA38, CFTR, TET1, FSD1, ELAC2, NOL4L, OR5AR1, ZC2HC1B, CDH10, ICE2, PPIP5K2, EIF4B, CLGN, XRN1, SH3D19, POGZ, GGNBP2, RNF17, PSENEN, PSMC6, ASPM, FLNB, FAM193A, MATK, TDRD3, DENND1C, TM9SF4, ARID1A, ARHGAP20, CELSR3, TTC21A, ADPRH, MYH15, RSF1, PAXBP1, THEMIS, OSBPL8, SELENOK, CPAMD8, CARD11, EIF4G3, IKZF5, DMKN, SLC25A31, RPRD1A, ZNF83, SCAF11, DAG1, S100A8, DDX60, HNRNPDL, UBR5, SCN9A, SLK, SLC1A6, ODC1, H1-5, KRT26, PSD2, NUP210L, DSC1, PNMT, DNAH7, SPOUT1, MDGA2, HSPA2, ZFP28, WNT16, NOSIP, MYO7A, NCAPD2, HS6ST2, MTR, CNGB3, RB1CC1, C14orf119, SCAF4, DPM3, AK9, ATM, LIPT1, COPS9, CCDC137, CDK4, MAP2K4, IMMT, BST1, DCAF1, ZNF280D, PTCHD3, PIK3C2A, LSS, CYP27B1, PLD6, ENAM, LCE2B, CDC50A, ERV3-1, TNNT1, SALL4, RNF14, PTPN12, RAC3, GPS2, PCDH19, NUGGC, LHCGR, EML2, MAP4K5, PRH1, KCNC1, SUSD4, MTA1, TRIM21, IL20RA, METTL4, CDK5R2, FRA10AC1, COPS2, GON4L, CT47B1, C16orf46, LYN, LRRC41, TXNDC11, BSG, TARBP1, KRTAP10-10, DHX30, ENTPD2, FAM194C, PRICKLE1, SLCO3A1, PUS7, LTBP2, MTERF1, PBRM1, SAFB2, CUL5, AKAP9, BAG6, SEC31A, BRD3, CYB5R2, PRKCD, SEMA4C, ESRP1, PHF3, CMTM1, TSHR, ENPP4, AGT, KHK, CST1, MEGF6, PRKCSH, CERS5, ATCAY, CCDC34, FRAS1, PACC1, CFAP54, SLC22A4, TLN1, NEK10, STAB1, OR8H3, SPATA31G1, ST7L, ASXL2, CENPH, TIPARP, PANK1, COL12A1, FOLH1, EIF2S2, TRIP12, VNN2, STIM2, LMOD2, CCDC27, ITGA6, CTSK, ADD3, DTX4, RIF1, CLEC4A, PIEZO2, TRIM37, TAOK3, KCNH5, STAT6, GPR4, PHC3, HIF3A, PRDM4, OR6C4, TMEM132C, BRWD1, SLC12A1, GRM1, NOMO2, FAM111B, FGFR1, MORC1, SV2A, CHD1, HR, PTPRK, SLC22A9, CCKBR, CTNNA1, STYX, SMARCC1, KCNB1, DMBT1, ASAP1, ESF1, EML4, MGA, PPM1G, ATP2A1, DDX27, ICMT, ZNF711, SGCG, LRRK2, MED17, MYH13, MEIS1, HOXD3, HDAC3, MYO1A, P4HB, POLQ, ENPEP, FSTL4, SECISBP2L, TDO2, AKAP10, CARF, CNTLN, COLEC12, GIGYF2, RNF185, C1QTNF5, TRNT1, SLC25A41, ZFC3H1, NT5C1B-RDH14, PLXNA3, PPP1R9A, CECR2, PIWIL1, LIPG, ZBTB38, GRIN3A, TARS1, NMD3, ARHGAP35, OR2A7, TNPO1, FBXO30, FBXO33, SZT2, SRRM2, CACHD1, DOCK3, VIRMA, ZBTB1, LRRN3, CLRN3, CAPN1, AGMO, CFAP74, PARD3, DCAF5, FLNC, HTR3E, PAPPA2, DNAH5, MYO5B, HYCC2, OCA2, DLG5, ACP3, BRCA2, TACO1, C10orf88, SLC26A8, NCEH1, ARHGAP24, HLA-B, PTCH2, RANBP6, GRAMD1B, ZMYM2, SACS, ABCB1, AMHR2, DRAP1, LRPPRC, ZNF878, CARMIL3, ANKRD36C, GSTM2, ADAD1, GP5, CACNA1I, SRGN, CENPE, KDM6A, KRABD2, MSANTD1, OR10Q1, CHD9, TM4SF4, CARMIL1, RASA1, IPO7, RAPGEF6, UTRN, PLCH2, MARF1, DPY19L2, KLHDC8B, SP100, ZBTB20, PLEKHA7, SPEF2, PA2G4, SVIL, MAP7D3, MAP7, MYO18A, CLHC1, DOP1B, ZNF124, FIGN, URB1, CKAP2, MTMR11, RGS13, DHRS7C, CCAR2, CST3, SRFBP1, RBM39, DGLUCY, PLEKHG2, SANBR, RHOA, ZNF570, ZRANB3, FILIP1, MYBL1, CDKN1B, NCOA3, CDH19, MESD, CCDC110, DDX24, ADNP, KLF3, MYO3A, CHRNA2, TIGD2, CPLANE1, CDH6, HTR3D, FBXO21, C1GALT1C1, JKAMP, PCDHGC3, IFNGR1, NBN, MIGA1, COL21A1, IGF1R, BCAP29, GUCY1B1, XIRP2, CRACD, RALGAPA1, INTU, HIPK1, DHX32, MTA2, HMGCR, PDE12, GLRX3, MN1, BTN2A2, ATP12A, SYNE2, CTAGE1, COL22A1, TOPAZ1, ZNF638, USP33, LCOR, ZNF615, NIPBL, C2CD3, RP1L1, HIPK3, CKLF-CMTM1, AP3B1, TEX14, C7orf57, LGALS2, MMP13, CAB39L, PSMA8, GPR85, PI4K2B, RNF103, RRAS2, DCP2, SRPRA, MRTFA, NFIA, OSGEPL1, INO80D, OSBPL11, MASP1, TENM2, KCTD3, ST3GAL6, PUM2, TGS1, HTT, PLK2, RPL27, CALHM5, NDUFAF6, LAMA3, LRRC8C, SLC9A4, MCTP1, OSBPL6, GUCY1A2, MYO7B, ARSF, ATAT1, SHPRH, KLKB1, DEPDC1, EDNRB, ROCK1, ASIC1, ADA2, KCTD19, USO1, PTPN21, ARHGEF25, ZDHHC7, LY75, ERBIN, HOMEZ, LYSMD4, WDR6, TEX10, OR2Y1, LAMA2, ATG5, MLF1, PPP4R1, CYP4F3, ARNT, MTIF2, WDR45B, CDH13, TTN, JHY, KCNQ1, PTPRN2, BMPR1B, ZNF251, ARHGEF38, NLRP4, RPRD2, RYR2, TBC1D32, UBA6, EFR3A, NHSL3, PLEKHA5, ZYG11B, KMT2A, WDR55, KRT73, PTPRJ, EPHA3, PPFIA2, CSTPP1, HOXC11, KIF15, PLEKHH2, CCNJL, KRT15, NUP214, IRS1, SH3PXD2A, PRPF40B, SNAP91, VPS13A, COL28A1, NGF, ACSM5, TNKS, ONECUT1, FNDC1, ZNF416, TTC14, MIDEAS, ZNF683, INSRR, CPVL, TLE1, B3GNT5, ELL3, RNF43, TPTE2, DBR1, PTPRS, ACVR2A, PLA2G1B, USP8, CNPY4, FHDC1, TAC4, VCAN, UGGT1, EIF4A1, HPSE, C14orf39, KNOP1, SEC14L3, PKHD1L1, TRPA1, CENPC, ANKIB1, BMPR2, XYLT2, SGO1, CHRDL1, SLITRK4
Column: ncomms4830-s6.xls-S5-Tumor_indels-Unnamed_1
Caption: Supplementary Data 5Somatic indels in tumors

Paper: PMC4024760 (part 1 of 2)
